Source: Rummagene, which extracts columns of genes from supplementary tables. Genes are given as human symbols even where the study used another organism, and not in the table's order.

Genes (8): ACLY AKT1S1 FOXO3 GSK3A MAP2K4 PDCD4 TSC2 ZFP36L1
Column: mmc6.xlsx-Phos-analysis_Webgestalt-link
Caption: Table S6

Genes (7): AKT1S1 CCDC88A GSK3A METTL1 PDCD4 RALGAPA2 TSC2
Column: mmc6.xlsx-Phos-analysis_Webgestalt-FDR
Caption: Table S6

Genes (10): ACLY APPL1 CAD GLI3 GSK3A HNRNPA1 PPP1R12A RYR2 SUN2 VASP
Column: mmc6.xlsx-Phos-analysis_Webgestalt-Unnamed_13
Caption: Table S6

Genes (60): ACTR2 ATM ATR CAMK2A CAMK2B CAMK4 CDK1 CDK2 CDK4 CDK5 CDK7 CILK1 CLK1 CLK2 CLK3 GRK1 GRK2 GRK3 GRK5 HIPK1 HIPK2 KDR MAK MAP2K1 MAP2K3 MAP2K4 MAP2K6 MAP2K7 MAPK1 MAPK10 MAPK13 MAPK3 MAPK7 MAPK8 MAPK9 NEK1 NEK2 NLK PAK1 PAK2 PAK4 PDK2 PKD1 PKD2 PRKAA1 PRKAA2 PRKCA PRKCB PRKCG PRKDC ROCK1 ROCK2 RPS6KA1 RPS6KA3 RPS6KB2 SGK1 STK10 TLK1 TNIK TTK
Column: mmc6.xlsx-kinase_predictions-Networkin
Caption: Table S6

Genes (11): GLI3 GMNN KDM1A KMT2D MAP3K7 NSD2 OFD1 RAF1 RRAS TRIO ZEB2
Column: mmc8.xlsx-NDD_genes-gene_name
Caption: Table S8

Paper: PMC7952134
